Paper: PMC6558504
Gene lists read by software from the paper's tables and supplementary files (Rummagene). Names were converted to human gene symbols, whatever the organism studied; row order is not kept.

Column: CAM4-8-2777-s001.doc-0-Gene
Caption: in the discovery set, four SNPs in CDH2 showed marginal association with BCR (Table **S1**)  Click here for additional data file
Genes (8): CD276 CD6 CD8A CDH2 CLDN11 ITGB1 ITGB7 PVR
